Gene lists read by software from the paper's tables and supplementary files (Rummagene). Names were converted to human gene symbols, whatever the organism studied; row order is not kept.

Genes (1628): AAAS, AAMP, AAR2, AATF, ABCB6, ABCD2, ABL2, ABTB3, ACACB, ACADVL, ACOT13, ACOT2, ACOX3, ACP5, ACP6, ACSS2, ACVR1B, ACVR2A, ACVR2B, ADAMTS7, ADCY1, ADCY3, ADCY4, ADGB, ADGRF3, ADGRG2, ADGRL1, ADGRL3, ADIPOR2, ADIRF, ADM, ADNP2, ADRA2A, AEBP2, AFMID, AGFG1, AGMO, AGPS, AK3, AK9, AKAP1, AKAP12, AKAP6, ALDH16A1, ALDH1A1, ALDH1L1, ALDH3A2, ALDH8A1, ALKBH2, ALOX12B, ALOX5, AMDHD2, AMH, AMOTL2, ANAPC5, ANK1, ANKFN1, ANKK1, ANKLE1, ANKRD23, ANKRD24, ANKRD26, ANKRD30A, ANKRD6, ANOS1, APLN, ARF3, ARFGAP3, ARHGAP21, ARHGAP22, ARHGAP23, ARHGAP6, ARHGDIB, ARHGEF1, ARHGEF3, ARHGEF35, ARHGEF7, ARID5B, ARL10, ARL15, ARL2BP, ARL6IP5, ARMCX1, ARMCX3, ARMCX6, ARRDC1, ARRDC5, AS3MT, ASAH1, ASAH2B, ASB4, ASCL1, ATF1, ATF6B, ATG101, ATG2B, ATP23, ATP2A2, ATP2B4, ATP5F1B, ATP5MC2, ATP6V0C, ATP6V0E2, ATXN1, ATXN7L3B, AURKA, AURKC, AUTS2, B3GALNT1, B3GALT4, B3GNT2, B4GALNT2, B4GALT5, BABAM2, BACE2, BAZ1B, BCAR1, BCCIP, BCHE, BCL11A, BCL2A1, BCL2L13, BDP1, BEX3, BHLHE23, BHLHE40, BHLHE41, BICD2, BIN1, BLMH, BMP4, BMS1, BNC2, BNIP5, BORCS5, BPNT2, BRAP, BRD3OS, BRIX1, BTBD18, BTBD19, BTBD6, BTBD8, BTF3, BTG4, BUB1, C11orf21, C11orf24, C11orf65, C12orf43, C17orf100, C17orf107, C19orf18, C1D, C1QTNF1, C1R, C1orf115, C1orf56, C2orf15, C2orf76, C3, C6orf163, C9orf78, CA14, CA2, CAB39L, CABP1, CACNA1A, CACNA1D, CACNA2D1, CACYBP, CALM2, CALN1, CAMK1, CAMK1G, CAMK2N2, CAMKK1, CAPN8, CAPS, CARD14, CASP6, CASP8, CASS4, CBLL1, CCAR2, CCBE1, CCDC116, CCDC124, CCDC136, CCDC183, CCDC191, CCDC28B, CCDC59, CCDC85A, CCL1, CCL20, CCL3, CCL3L3, CCL4, CCL4L2, CCM2, CCND3, CCNE1, CCNL1, CCNT1, CCR6, CCR9, CCSAP, CCSER1, CCT2, CCT3, CCT5, CCT6B, CD101, CD164, CD19, CD200R1, CD226, CD24, CD276, CD36, CD37, CD4, CD83, CD9, CDC16, CDC42EP3, CDCA3, CDH11, CDH17, CDH2, CDH4, CDH8, CDIP1, CDK14, CDKL2, CDKN2C, CDRT4, CEACAM1, CEBPZ, CEBPZOS, CECR2, CELSR2, CELSR3, CEMIP2, CEP290, CEP83, CEP85L, CEP89, CES4A, CETP, CFAP263, CFAP47, CFAP91, CFAP96, CFD, CFL1, CGAS, CHD4, CHERP, CHIA, CHKB, CHL1, CHMP7, CHN2, CHORDC1, CHPF2, CHRM3, CHRNB1, CHUK, CIB2, CIITA, CIT, CLBA1, CLDN18, CLDND2, CLEC16A, CLEC4A, CLEC7A, CLEC9A, CLINT1, CLIP1, CLIP3, CLPTM1L, CMAS, CNKSR3, CNN3, CNNM1, CNPY2, COA1, COL1A1, COL9A3, COPG2, COPS8, COX14, COX6A1, COX6B1, CPLANE1, CPS1, CPSF6, CPVL, CR1L, CRABP1, CRACR2A, CRACR2B, CRADD, CRAMP1, CRAT, CRBN, CREB5, CRHR2, CRLF2, CROCC, CRYL1, CS, CSAG1, CSAG3, CSE1L, CSF1R, CSF2, CSF3, CSGALNACT1, CSRP1, CSTA, CSTF2, CTAGE15, CTSE, CUX1, CUX2, CWF19L1, CXCL14, CXCR4, CXXC1, CYP27B1, CYP3A4, CYSLTR2, DAAM2, DCDC2, DCT, DCTPP1, DDX1, DDX10, DDX23, DDX39A, DDX3Y, DDX49, DDX54, DDX55, DDX60L, DENND4B, DENR, DERA, DGKB, DHRS13, DHRS2, DHRS9, DHX16, DHX30, DHX37, DHX9, DIABLO, DISC1, DKC1, DLC1, DLGAP3, DMKN, DMPK, DNAH17, DNAH8, DNAI2, DNAJC12, DNAJC25-GNG10, DNAL4, DNASE1L1, DNPH1, DNTTIP1, DNTTIP2, DOCK11, DOHH, DOK6, DOLPP1, DORIP1, DPH2, DPY19L1, DPY19L3, DPYSL3, DRG1, DSC1, DUS3L, DUSP12, DUSP14, DYNLL1, DYNLT2B, DYRK4, E2F5, ECE1, ECHDC3, ECM1, EDNRB, EDRF1, EEF1A2, EEPD1, EFCAB6, EFCAB7, EFEMP2, EFHC1, EFNA1, EFNB2, EFR3B, EGLN3, EI24, EIF1AY, EIF2B1, EIF3A, EIF4B, ELAPOR1, ELAPOR2, ELAVL2, ELFN1, ELMOD3, ELOF1, ELOVL5, EMC9, EME2, ENC1, ENDOU, ENPP4, ENPP5, ENY2, EP300, EPB41, EPB41L1, EPB41L4B, EPHA3, EPHA4, EPHB6, ERAL1, ERC1, ERICH3, ERRFI1, ERVW-1, ESPL1, ESPNL, ETNK1, ETS1, ETV1, ETV3L, ETV6, EXOC6, EYA2, F13A1, FAF1, FAM133A, FAM174C, FAM184A, FAM193B, FAM222B, FAM228B, FAM81A, FAM89A, FAM8A1, FARP2, FASTK, FBN2, FBXL14, FBXL7, FBXO10, FBXO17, FBXO27, FBXO44, FCAMR, FCGRT, FCMR, FER, FERMT1, FERMT3, FGD4, FGF14, FGFR1, FGL2, FHIP1A, FITM2, FKBP4, FKBP9, FLNB, FLOT1, FLOT2, FLRT2, FLT1, FMO3, FNIP2, FOSL1, FOXD4, FOXK1, FOXM1, FOXP2, FSTL3, FSTL5, FXYD2, FZD2, GABRG1, GALNS, GALNT10, GALNT11, GALNT6, GALNTL6, GALT, GAREM2, GARIN1B, GARNL3, GATA4, GBGT1, GBP3, GBP4, GCGR, GDA, GDF11, GEM, GFAP, GFOD1, GIMAP2, GJA3, GJA4, GLIS3, GLUD2, GMPR, GNAO1, GNAQ, GNB4, GNG10, GNL2, GNPDA1, GOLGA8A, GOLGA8B, GPALPP1, GPAT2, GPATCH11, GPATCH4, GPHRB, GPM6A, GPN3, GPR107, GPR160, GPRASP1, GPRASP3, GPS1, GRAMD1B, GRIN2A, GRM5, GRPR, GRWD1, GSE1, GSTM3, GTF2IRD2, GTF3A, GTPBP2, GTPBP4, GXYLT1, GXYLT2, GYPE, H1-1, H2AC25, H3C13, H4C16, HBA1, HDAC4, HDGF, HEATR4, HEATR5A, HEBP1, HEBP2, HECTD4, HELB, HES5, HHEX, HIC2, HID1, HLA-C, HLA-DQA1, HLA-DQB1, HLA-DRA, HLA-DRB1, HLX, HMBOX1, HMCES, HMGXB4, HNRNPA0, HNRNPA1, HNRNPAB, HNRNPC, HNRNPH1, HNRNPM, HNRNPU, HOXA1, HOXC4, HRH1, HS3ST3A1, HSF5, HSPA4L, HSPB1, HSPD1, HTATSF1, HTR1F, ICAM3, ID2, IDNK, IER2, IER3, IER5L, IFNB1, IFT43, IFT88, IFTAP, IGDCC4, IGF2BP1, IGF2R, IGSF3, IL10, IL13RA1, IL17RB, IL18BP, IL19, IL24, IL4, IL4R, IMP4, INA, INPP4A, INPP5F, INTS13, INTS6, IQANK1, IRAK1BP1, ISG20L2, ISOC2, ITGA1, ITGAL, ITGB3, ITGB7, ITGBL1, ITM2A, ITPR1, JAKMIP2, JAZF1, JPT1, JUNB, JUP, KANK1, KAT2A, KAT6B, KAT7, KATNAL1, KATNAL2, KAZALD1, KBTBD11, KCNA1, KCND2, KCNJ12, KCNMB3, KCNN2, KCNQ2, KCTD18, KDELR3, KDM2B, KDM5D, KGD4, KHDRBS1, KIAA0408, KIAA1210, KIAA1671, KICS2, KIF13A, KIF1B, KIF6, KL, KLC4, KLF13, KLHL12, KLHL14, KLHL22, KLHL24, KLHL6, KLK2, KMO, KMT2D, KPNA2, KRI1, KRR1, L3MBTL1, LACTB, LAGE3, LAIR1, LAMB3, LAMP2, LANCL1, LARP4, LAS1L, LBX2, LCOR, LDLRAD2, LDOC1, LGALS9B, LHFPL3, LHPP, LILRB1, LILRB5, LIMS1, LIN28B, LIPN, LLPH, LMF1, LMF2, LMNB2, LMO2, LPAR6, LPCAT3, LPIN1, LRIG3, LRRC14B, LRRC3, LRRC31, LRRC4B, LRRC59, LRRC8B, LRRIQ1, LRRIQ3, LSAMP, LSR, LTB, LTBR, LUZP1, LY96, LYPD6, LYSMD4, LZTFL1, LZTS2, MACF1, MACROD2, MAGEA1, MAGEA12, MAGEA3, MAGEA6, MAGEB4, MAGEC1, MAGOHB, MAIP1, MANSC1, MAP1LC3A, MAP1LC3B, MAP2K6, MAP3K7CL, MAP4K4, MAPK13, MAPK9, MAPKAPK3, MAPKAPK5, MAPRE1, MARCHF1, MARCO, MARS2, MATN2, MATN4, MAZ, MBNL2, MCAM, MCM5, MCOLN3, MCRIP1, MDC1, MED22, MED23, MEIOSIN, MEIS1, METAP2, METTL13, METTL25, METTL9, MFN2, MICAL1, MICAL3, MICB, MICU3, MIEF1, MLC1, MLEC, MLF1, MLXIP, MMP17, MMP20, MNMIP1, MON1A, MOXD1, MPC1, MPHOSPH9, MPIG6B, MPRIP, MPZL2, MRC2, MRM2, MRPL15, MRPL20, MRPL33, MRPL35, MRPL42, MRPL51, MRPS12, MRPS35, MRPS5, MSH6, MSR1, MSRB2, MT-ND1, MT-ND3, MTARC2, MTCL3, MTHFS, MTMR1, MTMR11, MTREX, MTUS1, MTX2, MTX3, MUC20, MUC22, MVB12A, MXD3, MXI1, MYBPC2, MYEOV, MYG1, MYO16, MYO3B, MYO5B, MYOCD, MYOM3, NAA20, NAA25, NAA50, NABP2, NACA, NAGLU, NAP1L1, NAP1L2, NAV3, NBPF19, NCAM1, NCAM2, NCAPD2, NCF4, NCR3, NDST4, NDUFA12, NDUFA13, NDUFA9, NDUFB9, NDUFS6, NECAP1, NEDD1, NEDD4, NEDD4L, NEDD9, NEFH, NELFA, NES, NETO1, NFAT5, NFATC3, NFKBIB, NFS1, NFYC, NGFR, NHERF2, NHP2, NIBAN2, NINL, NIPA1, NIPSNAP2, NIPSNAP3A, NKAIN2, NKG7, NKRF, NLGN4Y, NLRC4, NLRP11, NLRP7, NOC2L, NOC4L, NOCT, NOD1, NOL10, NOL4L, NOP2, NOP58, NOP9, NOPCHAP1, NOXA1, NPAS3, NPAT, NPHP3, NPIPB2, NPTX1, NPW, NR2F1, NR2F6, NRROS, NSDHL, NSFL1C, NSG1, NT5DC3, NTS, NUBP1, NUCLEOLIN, NUDC, NUDT17, NUDT6, NUFIP1, NUP107, NUP62, NXF3, NXN, OCA2, ODAD3, ODF2, OGDHL, OGT, ONECUT2, OPN3, OR10AD1, OR14I1, OR2T10, OR2T11, OR5H1, OTOA, OTX1, P4HA2, PA2G4, PACSIN1, PAFAH1B2, PAFAH1B3, PAG1, PAK4, PALM, PALM2AKAP2, PAPSS1, PAQR3, PARD3B, PARP11, PATZ1, PAWR, PBX1, PBX2, PCBP1, PCBP2, PCBP4, PCDH10, PCDH18, PCED1A, PCGF1, PCLO, PCSK1, PDCL3, PDE12, PDE1B, PDE7B, PDGFD, PDGFRL, PDRG1, PDZD2, PEBP1, PELI2, PELP1, PERP, PES1, PEX10, PEX5, PEX5L, PFKFB1, PFKM, PGAM5, PGD, PGGHG, PGRMC1, PGS1, PHACTR3, PHB1, PHB2, PHF14, PHF5A, PHYHIPL, PIERCE1, PIEZO1, PIGL, PIGZ, PIK3C2B, PIK3R6, PINK1, PINX1, PIP4K2C, PITX2, PKD1L1, PLA2G4C, PLAC1, PLAC9, PLAU, PLBD1, PLBD2, PLEKHB2, PLEKHH1, PLK1, PLPP4, PLS3, PLXNA2, PMFBP1, PNISR, PNKP, PNO1, PNP, POC1B-GALNT4, PODXL2, POLR1B, POLR1F, POLR1G, POLR2A, POLR2F, POLR2J, POLR2J2, POLR3B, POLR3K, POMC, PON2, POP5, PPA2, PPCDC, PPCS, PPHLN1, PPIC, PPIF, PPIG, PPM1N, PPP1CC, PPP1R17, PPP1R35, PPP1R3E, PPP1R3G, PPP1R8, PPP1R9A, PPP3CA, PPTC7, PRAME, PRDM4, PRDX6, PRELID2, PRICKLE3, PRIM1, PRKAA1, PRKACB, PRKAR2B, PRKD2, PRMT1, PROX1, PRPF39, PRRC2A, PSD3, PSMC3, PSMC5, PSMD9, PSME3, PTBP1, PTGES3, PTGFR, PTGFRN, PTGR1, PTMA, PTMS, PTP4A2, PTPN13, PTPN14, PTPN3, PTPRD, PTPRR, PUF60, PUS1, PUS7L, PWP1, PWWP3B, PXDN, PYGO2, PYROXD2, QPRT, QRFP, QTMAN, R3HCC1, RAB15, RAB32, RAB35, RAB3B, RAB5C, RAD52, RAD54L2, RADX, RAN, RANBP2, RAP1B, RAP2C, RAPGEF2, RAPGEF5, RASAL2, RASGEF1A, RASGEF1B, RBBP7, RBFOX3, RBM14, RBM19, RBM42, RBMS3, RBMX, RCBTB1, RCBTB2, RCL1, RCSD1, RECK, RECQL5, RFNG, RGL2, RGS20, RHBDF2, RHNO1, RHOD, RHOV, RHPN1, RIBC2, RIC3, RIDA, RIN2, RINL, RIPK2, RLIG1, RND1, RNF130, RNF146, RNF227, RNF26, RNPS1, ROBO2, RP2, RPAP3, RPH3A, RPL11, RPL17, RPL38, RPL41, RPL6, RPS4Y1, RPS6KA2, RPS6KA5, RPUSD4, RRP15, RRP7A, RRP8, RRP9, RRS1, RSL1D1, RSRC2, RTCB, RTKN, RUBCNL, RWDD2A, RXYLT1, SAC3D1, SACK1H, SAFB, SAFB2, SAMD1, SAMD7, SAP18, SAPCD2, SARNP, SASH1, SASH3, SAXO6, SBNO1, SCAF11, SCAPER, SCARB1, SCART1, SCGB3A1, SCN3A, SCNN1B, SCNN1D, SDC1, SDHAF4, SDR39U1, SDSL, SEC16B, SEC24D, SEC31B, SEC62, SELPLG, SEMA3E, SEMA4A, SEMA4C, SEMA7A, SENP1, SEPHS2, SEPTIN6, SEPTIN9, SERPINA1, SERPINB1, SERPINB2, SERPIND1, SERPINF2, SERTAD1, SESN3, SETDB2, SETMAR, SEZ6L2, SF3B4, SFT2D1, SGCZ, SGK1, SGMS1, SGMS2, SGO1, SH2B3, SH2D3C, SH2D4A, SH3BGRL3, SH3GLB1, SH3YL1, SHPK, SHROOM3, SIK3, SIRPB1, SIRPD, SIRPG, SIRT3, SIRT6, SLAMF7, SLC10A2, SLC11A2, SLC12A3, SLC12A8, SLC13A3, SLC14A1, SLC16A10, SLC16A5, SLC17A5, SLC23A2, SLC24A4, SLC25A15, SLC25A22, SLC25A24, SLC25A3, SLC25A37, SLC25A44, SLC26A9, SLC27A3, SLC29A3, SLC35B3, SLC35D2, SLC35F2, SLC37A3, SLC38A10, SLC39A13, SLC41A3, SLC44A2, SLC45A1, SLC47A1, SLC5A6, SLC61A1, SLC67A2, SLC6A13, SLC6A20, SLC7A7, SLC8A1, SLC8B1, SLC9A2, SLC9A4, SLCO2A1, SLCO3A1, SLITRK4, SMARCA4, SMARCAL1, SMARCC2, SMARCD2, SMARCE1, SMIM10L1, SMIM29, SMOC1, SMU1, SMYD5, SNAI1, SNAI3, SNAPC2, SNCG, SNRPD3, SNRPF, SNTG2, SNX13, SNX15, SNX24, SNX29, SNX8, SNX9, SOX5, SPATA45, SPATA9, SPATC1, SPIN1, SPIN3, SPIN4, SPINK5, SPINT1, SPRED2, SPRED3, SPRING1, SPRR2A, SPRR2D, SPRR2F, SPRY4, SPTBN2, SPTSSB, SRD5A1, SREBF1, SRFBP1, SRGAP1, SRGAP3, SRPX2, SRRT, SSBP3, ST3GAL1, ST3GAL6, ST8SIA1, STARD7, STAT4, STAU2, STEAP1B, STEAP2, STEAP3, STING1, STIP1, STK31, STK32B, STPG1, STRAP, STX3, STYX, SUCNR1, SUDS3, SUGT1, SULF1, SUMO2, SUOX, SURF2, SUSD4, SVIP, SYBU, SYNGAP1, SYTL4, SZT2, TAB2, TAB3, TACR2, TAGLN, TANC2, TARBP2, TBC1D1, TBC1D2, TBC1D32, TBC1D9B, TBCA, TBCB, TBX15, TC2N, TCAF2, TCEAL2, TCEAL3, TCERG1, TCHH, TCHP, TCIRG1, TCL1A, TCL1B, TDG, TEKT5, TENM2, TERF1, TERT, TESMIN, TET2, TFAP2A, TFAP2B, TFEB, TFEC, TGFBR1, THG1L, THNSL2, THSD7B, THYN1, TIGAR, TIGIT, TIMM50, TINAG, TJP1, TLDC2, TLE4, TLR2, TLR5, TM7SF3, TMEM131L, TMEM135, TMEM144, TMEM160, TMEM176A, TMEM176B, TMEM178B, TMEM182, TMEM190, TMEM214, TMEM255A, TMEM42, TMEM44, TMEM74, TMEM91, TMEM92, TMPO, TMSB4Y, TMX2, TNF, TNFRSF10A, TNFRSF10D, TNFRSF9, TNFSF11, TNXB, TOM1, TOMM22, TOP2B, TPGS2, TPM2, TPRN, TRABD2A, TRAM2, TRAT1, TRIAP1, TRIM2, TRIM28, TRIM36, TRIM39, TRIM71, TRMT112, TRMT6, TROAP, TRPM2, TRPV1, TSEN54, TSFM, TSGA10, TSN, TSPAN15, TSPAN2, TSPAN6, TSPO, TSPYL5, TTC12, TTC13, TTF2, TTYH2, TUBA1B, TUBA1C, TUBB, TUBB3, TUBB4B, TUBGCP5, TUBGCP6, TUSC3, TVP23A, TVP23C, TWNK, TXNRD1, UBA7, UBE2N, UBE2Q1, UBE2S, UBE3B, UBQLN1, UBQLN4, UBTF, UCK2, UFSP2, UGCG, UHRF2, ULK2, UNC13C, UNC93B1, UPB1, UPK2, UPK3BL1, UQCC2, UQCC6, UQCRC2, UQCRH, URM1, USO1, USP5, USP6NL, USP9Y, UTP20, UTP6, UTS2R, UTY, VAMP2, VAMP8, VAPA, VBP1, VCAM1, VCX3A, VIPAS39, VIPR1, VLDLR, VMA12, VPS28, VPS33A, VPS52, VPS53, VPS72, VRK3, VSIG10L, VWA7, VWCE, VWDE, WASF3, WASHC2C, WASHC5, WBP11, WDFY1, WDFY3, WDR27, WDR3, WDR31, WDR43, WDR46, WDR59, WDR64, WHR1, WHRN, WIF1, WNK4, WNT10B, WSCD1, WT1, XIRP1, YARS2, YEATS2, YOD1, ZBED2, ZBED8, ZBTB12, ZBTB17, ZBTB39, ZBTB4, ZBTB46, ZC2HC1B, ZC3H11A, ZC3H6, ZC4H2, ZCCHC7, ZDHHC16, ZFAND3, ZFAND6, ZFAT, ZFP28, ZFP41, ZFPM1, ZFR, ZFTA, ZFY, ZIC3, ZKSCAN7, ZMYM5, ZNF112, ZNF135, ZNF181, ZNF19, ZNF2, ZNF214, ZNF229, ZNF276, ZNF285, ZNF326, ZNF334, ZNF345, ZNF35, ZNF354C, ZNF384, ZNF385C, ZNF408, ZNF418, ZNF423, ZNF433, ZNF439, ZNF469, ZNF470, ZNF492, ZNF502, ZNF518A, ZNF574, ZNF593, ZNF594, ZNF608, ZNF610, ZNF618, ZNF629, ZNF638, ZNF660, ZNF668, ZNF672, ZNF677, ZNF689, ZNF780B, ZNF841, ZNF862, ZNF879, ZNF880, ZNRD2, ZSCAN18, ZSCAN30, ZSCAN5A, ZSWIM5
Column: 13023_2021_1904_MOESM2_ESM.xlsx-DElist-hgnc_symbol
Caption: 1899 (6.**2**)  Additional file 2: Table S1 List of 1899 differentially expressed genes

Genes (1596): AAAS, AAMP, AAR2, AATF, ABCB6, ABCD2, ABL2, ABTB3, ACACB, ACADVL, ACOT13, ACOT2, ACOX3, ACP5, ACP6, ACSS2, ACVR1B, ACVR2A, ACVR2B, ADAMTS7, ADCY1, ADCY3, ADCY4, ADGB, ADGRF3, ADGRG2, ADGRL1, ADGRL3, ADIPOR2, ADIRF, ADM, ADNP2, ADRA2A, AEBP2, AFMID, AGFG1, AGMO, AGPS, AK3, AK9, AKAP1, AKAP12, AKAP6, ALDH16A1, ALDH1A1, ALDH1L1, ALDH3A2, ALDH8A1, ALKBH2, ALOX12B, AMDHD2, AMH, AMOTL2, ANAPC5, ANK1, ANKFN1, ANKK1, ANKLE1, ANKRD23, ANKRD24, ANKRD26, ANKRD30A, ANKRD6, ANOS1, APLN, ARF3, ARFGAP3, ARHGAP21, ARHGAP22, ARHGAP23, ARHGAP6, ARHGDIB, ARHGEF1, ARHGEF3, ARHGEF7, ARID5B, ARL10, ARL15, ARL2BP, ARL6IP5, ARMCX1, ARMCX3, ARMCX6, ARRDC1, ARRDC5, AS3MT, ASAH1, ASAH2B, ASB4, ASCL1, ATF1, ATG101, ATG2B, ATP23, ATP2A2, ATP2B4, ATP5F1B, ATP5MC2, ATP6V0C, ATP6V0E2, ATXN1, ATXN7L3B, AURKA, AURKC, AUTS2, B3GALNT1, B3GNT2, B4GALNT2, B4GALT5, BABAM2, BACE2, BAZ1B, BCAR1, BCCIP, BCHE, BCL11A, BCL2A1, BCL2L13, BDP1, BEX3, BHLHE23, BHLHE40, BHLHE41, BICD2, BIN1, BLMH, BMP4, BMS1, BNC2, BNIP5, BORCS5, BPNT2, BRAP, BRD3OS, BRIX1, BTBD18, BTBD19, BTBD6, BTBD8, BTF3, BTG4, BUB1, C11orf21, C11orf24, C11orf65, C12orf43, C17orf100, C17orf107, C19orf18, C1D, C1QTNF1, C1R, C1orf115, C1orf56, C2orf15, C2orf76, C3, C6orf163, C9orf78, CA14, CA2, CAB39L, CABP1, CACNA1A, CACNA1D, CACNA2D1, CACYBP, CALM2, CALN1, CAMK1, CAMK1G, CAMK2N2, CAMKK1, CAPN8, CAPS, CARD14, CASP6, CASP8, CASS4, CBLL1, CCAR2, CCBE1, CCDC116, CCDC124, CCDC136, CCDC183, CCDC191, CCDC28B, CCDC59, CCDC85A, CCL1, CCL20, CCL3, CCL4, CCL4L2, CCM2, CCN3, CCND3, CCNE1, CCNL1, CCNT1, CCR6, CCR9, CCSAP, CCSER1, CCT2, CCT3, CCT5, CCT6B, CD101, CD164, CD19, CD200R1, CD226, CD24, CD276, CD36, CD37, CD4, CD83, CD9, CDC16, CDC42EP3, CDCA3, CDH11, CDH17, CDH2, CDH4, CDH8, CDIP1, CDK14, CDKL2, CDKN2C, CDRT4, CEACAM1, CEBPZ, CEBPZOS, CECR2, CELSR2, CELSR3, CEMIP2, CEP290, CEP83, CEP85L, CEP89, CES4A, CETP, CFAP263, CFAP47, CFAP91, CFAP96, CFD, CFL1, CGAS, CHD4, CHERP, CHIA, CHKB, CHL1, CHMP7, CHORDC1, CHPF2, CHRM3, CHRNB1, CHUK, CIB2, CIITA, CIT, CLBA1, CLDN18, CLDND2, CLEC16A, CLEC4A, CLEC7A, CLEC9A, CLINT1, CLIP1, CLIP3, CLPTM1L, CMAS, CNKSR3, CNN3, CNNM1, CNPY2, COA1, COL1A1, COL9A3, COPG2, COPS8, COX14, COX6A1, COX6B1, CPLANE1, CPS1, CPSF6, CPVL, CR1L, CRABP1, CRACR2A, CRACR2B, CRADD, CRAMP1, CRAT, CRBN, CREB5, CRHR2, CRLF2, CROCC, CRYL1, CS, CSAG1, CSAG3, CSE1L, CSF1R, CSF2, CSF3, CSGALNACT1, CSRP1, CSTA, CSTF2, CTAGE15, CTSE, CUX1, CUX2, CWF19L1, CXCL14, CXCR4, CXXC1, CYP27B1, CYP3A4, CYSLTR2, DAAM2, DCDC2, DCT, DCTPP1, DDX1, DDX10, DDX23, DDX39A, DDX3Y, DDX49, DDX54, DDX55, DDX60L, DENND4B, DENR, DERA, DGKB, DHRS13, DHRS2, DHRS9, DHX30, DHX37, DHX9, DIABLO, DISC1, DKC1, DLGAP3, DMKN, DMPK, DNAH17, DNAH8, DNAI2, DNAJC12, DNAJC25-GNG10, DNAL4, DNASE1L1, DNPH1, DNTTIP1, DNTTIP2, DOCK11, DOHH, DOK6, DOLPP1, DORIP1, DPH2, DPY19L1, DPY19L3, DPYSL3, DRG1, DSC1, DUS3L, DUSP12, DUSP14, DYNLL1, DYNLT2B, DYRK4, E2F5, ECE1, ECHDC3, ECM1, EDNRB, EDRF1, EEF1A2, EEPD1, EFCAB6, EFCAB7, EFEMP2, EFHC1, EFNA1, EFNB2, EFR3B, EGLN3, EI24, EIF1AY, EIF2B1, EIF3A, EIF4B, ELAPOR1, ELAPOR2, ELAVL2, ELFN1, ELMOD3, ELOF1, ELOVL5, EMC9, EME2, ENC1, ENDOU, ENPP4, ENPP5, ENY2, EP300, EPB41, EPB41L1, EPB41L4B, EPHA3, EPHA4, ERAL1, ERC1, ERICH3, ERRFI1, ERVW-1, ESPL1, ESPNL, ETNK1, ETS1, ETV1, ETV3L, ETV6, EXOC6, EYA2, F13A1, FAF1, FAM133A, FAM174C, FAM184A, FAM193B, FAM222B, FAM228B, FAM81A, FAM89A, FAM8A1, FARP2, FASTK, FBN2, FBXL14, FBXL7, FBXO10, FBXO17, FBXO27, FBXO44, FCAMR, FCGRT, FCMR, FER, FERMT1, FERMT3, FGD4, FGF14, FGFR1, FGL2, FHIP1A, FITM2, FKBP4, FKBP9, FLNB, FLOT2, FLRT2, FLT1, FMO3, FNIP2, FOSL1, FOXD4, FOXK1, FOXM1, FOXP2, FSTL3, FSTL5, FXYD2, FZD2, GABRG1, GALNS, GALNT10, GALNT11, GALNT6, GALNTL6, GALT, GAREM2, GARIN1B, GARNL3, GATA4, GBGT1, GBP3, GBP4, GCGR, GDA, GDF11, GEM, GFAP, GFOD1, GIMAP2, GJA3, GJA4, GLIS3, GLUD2, GMPR, GNAO1, GNAQ, GNB4, GNG10, GNL2, GNPDA1, GOLGA8A, GOLGA8B, GPALPP1, GPAT2, GPATCH11, GPATCH4, GPHRB, GPM6A, GPN3, GPR107, GPR160, GPRASP1, GPRASP3, GPS1, GRAMD1B, GRIN2A, GRM5, GRPR, GRWD1, GSE1, GSTM3, GTF2IRD2, GTF3A, GTPBP2, GTPBP4, GXYLT1, GXYLT2, GYPE, H1-1, H2AC25, H3C13, H4C16, HBA1, HDAC4, HDGF, HEATR4, HEATR5A, HEBP1, HEBP2, HECTD4, HELB, HHEX, HIC2, HID1, HLA-DRB1, HLX, HMBOX1, HMCES, HMGXB4, HNRNPA0, HNRNPA1, HNRNPAB, HNRNPC, HNRNPM, HNRNPU, HOXA1, HOXC4, HRH1, HS3ST3A1, HSF5, HSPA4L, HSPB1, HSPD1, HTATSF1, HTR1F, ICAM3, ID2, IDNK, IER2, IER5L, IFNB1, IFT43, IFT88, IFTAP, IGDCC4, IGF2BP1, IGF2R, IGSF3, IL10, IL13RA1, IL17RB, IL18BP, IL19, IL24, IL4, IL4R, IMP4, INA, INPP4A, INPP5F, INTS13, INTS6, IQANK1, IRAK1BP1, ISG20L2, ISOC2, ITGA1, ITGAL, ITGB3, ITGB7, ITGBL1, ITM2A, ITPR1, JAKMIP2, JAZF1, JPT1, JUNB, JUP, KANK1, KAT2A, KAT6B, KAT7, KATNAL1, KATNAL2, KAZALD1, KBTBD11, KCNA1, KCND2, KCNJ12, KCNMB3, KCNN2, KCTD18, KDELR3, KDM2B, KDM5D, KGD4, KHDRBS1, KIAA0408, KIAA1210, KIAA1671, KICS2, KIF13A, KIF1B, KIF6, KL, KLC4, KLF13, KLHL12, KLHL14, KLHL22, KLHL24, KLHL6, KLK2, KMO, KMT2D, KPNA2, KRI1, KRR1, L3MBTL1, LACTB, LAGE3, LAIR1, LAMB3, LAMP2, LANCL1, LARP4, LAS1L, LBX2, LCOR, LDLRAD2, LDOC1, LGALS9B, LHFPL3, LHPP, LILRB5, LIMS1, LIN28B, LIPN, LLPH, LMF1, LMF2, LMNB2, LMO2, LOC102725191, LPAR6, LPCAT3, LPIN1, LRIG3, LRRC14B, LRRC3, LRRC31, LRRC4B, LRRC59, LRRC8B, LRRIQ1, LRRIQ3, LSAMP, LSR, LTBR, LUZP1, LY96, LYPD6, LYSMD4, LZTFL1, LZTS2, MACF1, MACROD2, MAGEA1, MAGEA12, MAGEA3, MAGEA6, MAGEB4, MAGEC1, MAGOHB, MAIP1, MANSC1, MAP1LC3A, MAP1LC3B, MAP2K6, MAP3K7CL, MAP4K4, MAPK13, MAPK9, MAPKAPK3, MAPKAPK5, MAPRE1, MARCHF1, MARCO, MARS2, MATN2, MATN4, MAZ, MBNL2, MCAM, MCM5, MCOLN3, MCRIP1, MED22, MED23, MEIOSIN, MEIS1, METAP2, METTL13, METTL25, METTL9, MFN2, MICAL1, MICAL3, MICU3, MIEF1, MLC1, MLEC, MLF1, MLXIP, MMP17, MMP20, MNMIP1, MON1A, MOXD1, MPC1, MPHOSPH9, MPIG6B, MPRIP, MPZL2, MRC2, MRM2, MRPL15, MRPL20, MRPL33, MRPL35, MRPL42, MRPL51, MRPS12, MRPS35, MRPS5, MSH6, MSR1, MSRB2, MTARC2, MTCL3, MTHFS, MTMR1, MTMR11, MTREX, MTUS1, MTX2, MTX3, MUC22, MVB12A, MXD3, MXI1, MYBPC2, MYEOV, MYG1, MYO16, MYO3B, MYO5B, MYOCD, MYOM3, NAA20, NAA25, NAA50, NABP2, NACA, NAGLU, NAP1L1, NAP1L2, NAV3, NBPF19, NCAM1, NCAM2, NCAPD2, NCF4, NCR3, NDST4, NDUFA12, NDUFA13, NDUFA9, NDUFB9, NDUFS6, NECAP1, NEDD1, NEDD4, NEDD4L, NEDD9, NEFH, NELFA, NES, NETO1, NFAT5, NFATC3, NFKBIB, NFS1, NFYC, NGFR, NHERF2, NHP2, NIBAN2, NINL, NIPA1, NIPSNAP2, NIPSNAP3A, NKAIN2, NKG7, NKRF, NLGN4Y, NLRC4, NLRP11, NLRP7, NOC2L, NOC4L, NOCT, NOD1, NOL10, NOL4L, NOP2, NOP58, NOP9, NOPCHAP1, NOXA1, NPAS3, NPAT, NPHP3, NPIPB2, NPTX1, NPW, NR2F1, NR2F6, NRROS, NSDHL, NSFL1C, NSG1, NT5DC3, NTS, NUBP1, NUCLEOLIN, NUDC, NUDT17, NUDT6, NUFIP1, NUP107, NUP62, NXF3, NXN, OCA2, ODAD3, ODF2, OGDHL, OGT, ONECUT2, OPN3, OR10AD1, OR14I1, OR2T10, OR2T11, OR5H1, OTOA, OTX1, P4HA2, PA2G4, PACSIN1, PAFAH1B2, PAFAH1B3, PAG1, PAK4, PALM, PAPSS1, PAQR3, PARD3B, PARP11, PATZ1, PAWR, PBX1, PCBP1, PCBP2, PCBP4, PCDH10, PCDH18, PCED1A, PCGF1, PCLO, PCSK1, PDCL3, PDE12, PDE1B, PDE7B, PDGFD, PDGFRL, PDRG1, PDZD2, PEBP1, PELI2, PELP1, PERCC1, PERP, PES1, PEX10, PEX5, PEX5L, PFKFB1, PFKM, PGAM5, PGD, PGGHG, PGRMC1, PGS1, PHACTR3, PHB1, PHB2, PHF14, PHF5A, PHYHIPL, PIERCE1, PIEZO1, PIGL, PIGZ, PIK3C2B, PIK3R6, PINK1, PINX1, PIP4K2C, PITX2, PKD1L1, PLA2G4C, PLAC1, PLAC9, PLAU, PLBD1, PLBD2, PLEKHB2, PLEKHH1, PLK1, PLPP4, PLS3, PLXNA2, PMFBP1, PNISR, PNKP, PNO1, PNP, POC1B-GALNT4, PODXL2, POLR1B, POLR1F, POLR1G, POLR2A, POLR2F, POLR2J, POLR2J2, POLR3B, POLR3K, POMC, PON2, POP5, PPA2, PPCDC, PPCS, PPHLN1, PPIC, PPIF, PPIG, PPM1N, PPP1CC, PPP1R17, PPP1R35, PPP1R3E, PPP1R3G, PPP1R8, PPP1R9A, PPP3CA, PPTC7, PRAME, PRDM4, PRDX6, PRELID2, PRICKLE3, PRIM1, PRKAA1, PRKACB, PRKAR2B, PRKD2, PRMT1, PRODH, PROX1, PRPF39, PRRC2A, PSD3, PSMC3, PSMC5, PSMD9, PSME3, PTBP1, PTGES3, PTGFR, PTGFRN, PTGR1, PTMA, PTMS, PTP4A2, PTPN13, PTPN14, PTPN3, PTPRD, PTPRR, PUF60, PUS1, PUS7L, PWP1, PWWP3B, PXDN, PYGO2, PYROXD2, QPRT, QRFP, QTMAN, R3HCC1, RAB15, RAB32, RAB35, RAB3B, RAB5C, RAD52, RAD54L2, RADX, RAN, RANBP2, RAP1B, RAP2C, RAPGEF2, RAPGEF5, RASAL2, RASGEF1A, RASGEF1B, RBBP7, RBFOX3, RBM14, RBM19, RBM42, RBMS3, RBMX, RCBTB1, RCBTB2, RCL1, RCSD1, RECK, RECQL5, RFNG, RGL2, RGS20, RHBDF2, RHNO1, RHOD, RHOV, RHPN1, RIBC2, RIC3, RIDA, RIN2, RINL, RIPK2, RLIG1, RND1, RNF130, RNF146, RNF227, RNF26, RNPS1, ROBO2, RP2, RPAP3, RPH3A, RPL11, RPL17, RPL38, RPL41, RPL6, RPS4Y1, RPS6KA2, RPS6KA5, RPUSD4, RRP15, RRP7A, RRP8, RRP9, RRS1, RSL1D1, RSRC2, RTCB, RTKN, RUBCNL, RWDD2A, RXYLT1, SAC3D1, SACK1H, SAFB, SAFB2, SAMD1, SAMD7, SAP18, SAPCD2, SARNP, SASH1, SASH3, SAXO6, SBNO1, SCAF11, SCAPER, SCARB1, SCART1, SCGB3A1, SCN3A, SCNN1B, SCNN1D, SDC1, SDHAF4, SDR39U1, SDSL, SEC16B, SEC24D, SEC31B, SEC62, SELPLG, SEMA3E, SEMA4A, SEMA4C, SEMA7A, SENP1, SEPHS2, SEPTIN6, SEPTIN9, SERPINA1, SERPINB1, SERPINB2, SERPIND1, SERPINF2, SERTAD1, SESN3, SETDB2, SETMAR, SEZ6L2, SF3B4, SFT2D1, SGCZ, SGK1, SGMS1, SGMS2, SGO1, SH2B3, SH2D3C, SH2D4A, SH3BGRL3, SH3GLB1, SH3YL1, SHPK, SHROOM3, SIK3, SIRPB1, SIRPD, SIRPG, SIRT3, SIRT6, SLAMF7, SLC10A2, SLC11A2, SLC12A3, SLC12A8, SLC13A3, SLC14A1, SLC16A10, SLC16A5, SLC17A5, SLC23A2, SLC24A4, SLC25A15, SLC25A22, SLC25A24, SLC25A3, SLC25A37, SLC25A44, SLC26A9, SLC27A3, SLC29A3, SLC35B3, SLC35D2, SLC35F2, SLC37A3, SLC38A10, SLC39A13, SLC41A3, SLC44A2, SLC45A1, SLC47A1, SLC5A6, SLC61A1, SLC67A2, SLC6A13, SLC6A20, SLC7A7, SLC8A1, SLC8B1, SLC9A2, SLC9A4, SLCO2A1, SLCO3A1, SLITRK4, SMARCA4, SMARCAL1, SMARCC2, SMARCD2, SMARCE1, SMIM10L1, SMIM29, SMOC1, SMU1, SMYD5, SNAI1, SNAI3, SNAPC2, SNCG, SNRPD3, SNRPF, SNTG2, SNX13, SNX15, SNX24, SNX29, SNX8, SNX9, SOX5, SPATA45, SPATA9, SPATC1, SPIN1, SPIN3, SPIN4, SPINK5, SPINT1, SPRED2, SPRED3, SPRING1, SPRR2A, SPRR2D, SPRR2F, SPRY4, SPTBN2, SPTSSB, SRD5A1, SREBF1, SRFBP1, SRGAP1, SRGAP3, SRPX2, SRRT, SSBP3, ST3GAL1, ST3GAL6, ST8SIA1, STARD7, STAT4, STAU2, STEAP1B, STEAP2, STEAP3, STING1, STIP1, STK31, STK32B, STPG1, STRAP, STX3, STYX, SUCNR1, SUDS3, SUGT1, SULF1, SUMO2, SUOX, SURF2, SUSD4, SVIP, SYBU, SYNGAP1, SYTL4, SZT2, TAB2, TAB3, TACR2, TAGLN, TANC2, TARBP2, TBC1D1, TBC1D2, TBC1D32, TBC1D9B, TBCA, TBCB, TBX15, TC2N, TCAF2, TCEAL2, TCEAL3, TCERG1, TCHH, TCHP, TCIRG1, TCL1A, TCL1B, TDG, TEKT5, TENM2, TERF1, TERT, TESMIN, TET2, TFAP2A, TFAP2B, TFEB, TFEC, TGFBR1, THG1L, THNSL2, THSD7B, THYN1, TIGAR, TIGIT, TIMM50, TINAG, TLDC2, TLE4, TLR2, TLR5, TM7SF3, TMEM131L, TMEM135, TMEM144, TMEM160, TMEM176A, TMEM176B, TMEM178B, TMEM182, TMEM190, TMEM214, TMEM255A, TMEM42, TMEM44, TMEM74, TMEM91, TMEM92, TMPO, TMSB4Y, TMX2, TNF, TNFRSF10A, TNFRSF10D, TNFRSF9, TNFSF11, TOM1, TOMM22, TOP2B, TPGS2, TPM2, TPRN, TRABD2A, TRAM2, TRAT1, TRIAP1, TRIM2, TRIM28, TRIM36, TRIM71, TRMT112, TRMT6, TROAP, TRPM2, TRPV1, TSEN54, TSFM, TSGA10, TSN, TSPAN15, TSPAN2, TSPAN6, TSPO, TSPYL5, TTC12, TTC13, TTF2, TTYH2, TUBA1B, TUBA1C, TUBB3, TUBB4B, TUBGCP6, TUSC3, TVP23A, TVP23C, TWNK, TXNRD1, UBA7, UBE2N, UBE2Q1, UBE2S, UBE3B, UBQLN1, UBQLN4, UBTF, UCK2, UFSP2, UGCG, UHRF2, ULK2, UNC13C, UNC93B1, UPB1, UPK2, UPK3BL1, UQCC2, UQCC6, UQCRC2, UQCRH, URM1, USO1, USP5, USP6NL, USP9Y, UTP20, UTP6, UTS2R, UTY, VAMP2, VAMP8, VAPA, VBP1, VCAM1, VCX3A, VIPAS39, VIPR1, VLDLR, VMA12, VPS28, VPS33A, VPS53, VPS72, VRK3, VSIG10L, VWA7, VWCE, VWDE, WASF3, WASHC2C, WASHC5, WBP11, WDFY1, WDFY3, WDR27, WDR3, WDR31, WDR43, WDR59, WDR64, WHRN, WIF1, WNK4, WNT10B, WSCD1, WT1, XIRP1, YARS2, YEATS2, YOD1, ZBED2, ZBED8, ZBTB17, ZBTB39, ZBTB4, ZBTB46, ZC2HC1B, ZC3H11A, ZC3H6, ZC4H2, ZCCHC7, ZDHHC16, ZFAND3, ZFAND6, ZFAT, ZFP28, ZFP41, ZFPM1, ZFR, ZFTA, ZFY, ZIC3, ZKSCAN7, ZMYM5, ZNF112, ZNF135, ZNF181, ZNF19, ZNF2, ZNF214, ZNF229, ZNF276, ZNF285, ZNF326, ZNF334, ZNF345, ZNF35, ZNF354C, ZNF384, ZNF385C, ZNF408, ZNF418, ZNF423, ZNF433, ZNF439, ZNF469, ZNF470, ZNF492, ZNF502, ZNF518A, ZNF574, ZNF593, ZNF594, ZNF608, ZNF610, ZNF618, ZNF629, ZNF638, ZNF660, ZNF668, ZNF672, ZNF677, ZNF689, ZNF780B, ZNF841, ZNF862, ZNF879, ZNF880, ZNRD2, ZSCAN18, ZSCAN30, ZSCAN5A, ZSWIM5
Column: 13023_2021_1904_MOESM2_ESM.xlsx-DElist-ensembl
Caption: 1899 (6.**2**)  Additional file 2: Table S1 List of 1899 differentially expressed genes

Paper: PMC8237493 (part 1 of 2)
